Gene lists read by software from the paper's tables and supplementary files (Rummagene). Names were converted to human gene symbols, whatever the organism studied; row order is not kept.

Genes (7): CCL2, CCL5, CCL21, CCL25, CCL22, CCL18, CCL11
Column: fimmu-11-00901.nxml--CC_chemokine
Caption: CC subfamily chemokines have been implicated in chemoresistance (**Table 1**)  Summary of chemokines of the CC sub-family in chemo resistance to platinum drugsCCL2CCL2/CCL4CCL2/CCL5CCL5CCL11CCL14/CCL15CCL18CCL21CCL22CCL25

Paper: PMC7243460
